Paper: PMC3409552
Source: Rummagene, which extracts columns of genes from supplementary tables. Genes are given as human symbols even where the study used another organism, and not in the table's order.

Column: PRI2012-509348.nxml--SWI_SNF_components_in_mammals
Caption: subunits with ATPase activity, Brahma-(Brm), Brahma-related gene-1 (BRG1) and several Brahma associated factors (BAFs) (**Table 1**)  Components of the SWI/SNF complex and their biological roles in colorectal cancerGeneSMARCA2SMARCA4SMARCC2SMARCC1SMARCA3SMARCB1
Genes (6): SMARCA2, SMARCA4, SMARCB1, SMARCC2, SMARCC1, HLTF
